Gene lists read by software from the paper's tables and supplementary files (Rummagene). Names were converted to human gene symbols, whatever the organism studied; row order is not kept.

Genes (38): ACER2 ADAMTSL1 BNC2 C9orf72 CAAP1 CCDC171 CDKN2A CDKN2B CNTLN DENND4C DMAC1 DMRTA1 ELAVL2 FOCAD FREM1 HACD4 HAUS6 IFT74 KLHL9 LURAP1L MLLT3 MOB3B MPDZ MTAP NFIB PLAA PLIN2 PSIP1 PTPRD RPS6 RRAGA SH3GL2 SLC24A2 SNAPC3 TEK TTC39B TUSC1 ZDHHC21
Column: v1.xml-Table_2-Unnamed_0

Paper: PMC4864611
